Source: Rummagene, which extracts columns of genes from supplementary tables. Genes are given as human symbols even where the study used another organism, and not in the table's order.

Genes (9): GSTA1, GSR, TXNRD1, ACTB, CYP1B1, NQO1, CAT, GPX2, GSTM1
Column: toxics-10-00328.nxml--Gene
Caption: expression levels were calculated using the ΔΔCt method. The PCR primers are described in **Table 1**  List of primers used for qPCRNQO1CATGSTM1GSRTXNRD1GSTA1GPX2CYP1B1ACTB

Paper: PMC9230950
